Paper: PMC4008598
Gene lists read by software from the paper's tables and supplementary files (Rummagene). Names were converted to human gene symbols, whatever the organism studied; row order is not kept.

Column: pone.0096578.s001.xlsx-Supplementary_table_1-Unnamed_6
Caption: [4], [5]; 3 HLA-DRB1 + all currently known associations (full model, n = 110) (**Table S1**)  List of all currently known MS associated genetic variants. (XLSX)  Click here for additional data file
Genes (61): JAZF1 CD86 ZBTB46 MMEL1 INAVA ANKRD55 TSFM CLEC16A MALT1 NDFIP1 SLAMF7 TET2 PHGDH RGS14 TIMMDC1 TNFSF14 AGBL2 WWOX ZFP36L1 DKKL1 IL2RA TNFRSF1A CD58 FCRL1 STAT4 ELMO1 CBLB IQGAP1 SP140 PITPNM2 PLEKHG5 VMP1 ZMIZ1 CD69 EVI5 TYMP CDH3 SLC2A4RG VCAM1 CENPO EPS15L1 TRAF3 STAT3 MLANA EOMES PXT1 HLA-DRB1 DDAH1 FOXP1 IFI30 CXCR5 AHI1 SLC9A8 GALC CD40 MAPK1 TYK2 BACH2 SLC44A2 MERTK IQCB1
